Paper: PMC7616413
Source: Rummagene, which extracts columns of genes from supplementary tables. Genes are given as human symbols even where the study used another organism, and not in the table's order.

Column: EMS198350-supplement-Supplementary_File_2.xlsx-Table_S3-VIRIDIC_genus_cluster
Genes (6): BAG6 C6orf47 CLIC1 GPANK1 MSH5 PRB3
